Gene lists read by software from the paper's tables and supplementary files (Rummagene). Names were converted to human gene symbols, whatever the organism studied; row order is not kept.

Genes (10): SLC20A1, VPS33B, PRDX6, RDH10, NAV1, WDR41, CYREN, GAPDH, CELSR3, STING1
Column: 12865_2024_667_MOESM5_ESM.xlsx-Sheet1-Table_S2_Primer_sequences_of_the_genes_for_reverse_transcription-_quantitative_polymerase_chain_reaction

Genes (122): TNFRSF17, CXCL12, CCL26, RAET1E, CXCL3, TAP1, HLA-DQA2, HLA-DQB1, CCL8, CCL13, HLA-DOB, TAPBP, CD27, CD40, CCR5, CXCR4, KLRC1, TNFRSF9, CCR7, CCL19, XCR1, TNFSF13B, CCL15, CXCL5, CCL2, HLA-DRA, CXCR2, HLA-C, TNFRSF25, BTNL2, HLA-DMB, CCL16, CCL27, CCL23, TNFSF18, IL6, CCR9, TAP2, ENTPD1, CCL18, CCL3, TNFRSF18, CCL17, PVR, NT5E, CCR10, CXCL9, CCL20, IL6R, CXCL6, CXCR3, TNFRSF4, TNFSF14, HLA-B, MICB, TNFSF13, HLA-DRB1, CXCL10, CCL25, LTA, CXCL2, CD276, CCL7, TNFRSF13B, CCL14, KLRK1, CCR3, TNFSF15, CCL21, CX3CR1, CCL11, HHLA2, XCL1, CD80, TNFRSF8, ICOSLG, CCL4, CXCL8, TNFRSF13C, CXCL17, TMIGD2, IL2RA, CD40LG, HLA-DMA, B2M, CXCR6, CD28, CCL28, CCR6, CCL5, TNFRSF14, CXCL1, CXCL11, CCL1, ULBP1, CCR2, HLA-G, CX3CL1, CCL22, HLA-F, HLA-DQA1, CD70, CXCR1, XCL2, TNFSF4, HLA-A, CCR4, HLA-DPB1, CXCL13, CCL24, CD48, HLA-E, CXCR5, CD86, CXCL14, ICOS, CCR8, HLA-DPA1, CXCL16, TNFSF9, HLA-DOA, CCR1
Column: 12865_2024_667_MOESM6_ESM.xlsx-A-Table_S3A_122_immunomodulators

Genes (36): PRR5L, MMP8, NCR1, C1QB, CCL4, FGL2, C1QA, GZMB, CYBB, TBX21, IL21R, SPON2, PRF1, CXCL10, MS4A6A, CRTAM, ID1, SIGLEC1, CD8A, SLAMF8, CLEC5A, GZMA, SLC15A3, LILRB4, GZMM, CTLA4, CSF1R, CD8B, CXCR3, SLAMF1, IL7R, MARCO, IFNG, LILRA2, CCL5, FLT3LG
Column: 12865_2024_667_MOESM6_ESM.xlsx-B-Table_S3B_The_effector_genes_of_tumor_associated_immune_cells

Genes (18): TIGIT, PSMB10, CD27, CXCL9, LAG3, CMKLR1, IDO1, HLA-DQA1, CD8A, HLA-E, CCL5, CXCR6, NKG7, STAT1, CD274, PDCD1LG2, HLA-DRB1, CD276
Column: 12865_2024_667_MOESM6_ESM.xlsx-C-Table_S3C_The_T_cell_inflamed_score_of_TCGA-HNSCC_dataset

Genes (22): CD276, BTLA, CTLA4, NECTIN2, IDO1, CD200, KIR3DL1, CD86, CD80, LGALS3, LAIR1, VTCN1, PVR, CD200R1, VSIR, ADORA2A, HAVCR2, PDCD1, CD274, TIGIT, LAG3, CEACAM1
Column: 12865_2024_667_MOESM6_ESM.xlsx-D-Table_S3D_22_Immune_checkpoints

Genes (737): MTFMT, NUTF2, STARD4, C19orf53, POLE4, CCT8, MTCH2, TAGAP, CLDN12, RPL26, ZNHIT1, RERG, CCR8, POMK, PPM1L, MMP19, ZC3H6, RPL12, ATAD3B, APOBEC3C, AURKAIP1, ZNF777, STAU2, GPR174, ANKS1A, IL21R, MRPL52, ITGB7, SP1, MTMR3, ARRDC3, RBL2, ITPKB, CACNA2D1, SNRPD2, ARPC4, ELK4, NFATC3, HCK, PPID, FBXO48, TSPAN5, NCAPG2, TACC2, SLAMF1, IL1RAP, TTF2, BCL3, WDR12, RGL1, CPD, YWHAB, VMA12, PARD3B, SNX20, GAB1, ZNF81, RPL23, EXOC4, RPL6, PEX11A, KIF24, SMAD1, TMA7, GALNT11, CD96, CCDC12, ZNF398, PGAP1, MFSD6, SLFN5, CD6, SH3BP2, MAP2K1, COPZ1, PSD3, NOSIP, NUDCD1, WDFY4, MAP3K3, DENND1C, NAV1, FGD5, SEMA4D, PLD4, RPS27A, IKZF4, PHB2, NFIC, RFK, SLC20A1, NDUFB1, RPL35, NCAPD3, TNFSF8, TAF7, BBS7, TNRC6C, SF3B6, AASDHPPT, PREX1, NDUFB3, ATIC, EIF4A3, HIVEP1, RAI2, MBNL1, GTF2B, TNFSF15, GGA2, ATXN1, MAST4, LDB1, BCOR, ALOX5, ZNF212, MTPN, ENTPD1, TRAK1, GADD45GIP1, RPL36AL, UBL5, CDC123, HGSNAT, RPS29, DAG1, TRAF3IP3, LAX1, CHCHD1, SLC22A23, SPN, RSL1D1, RAVER1, PLXNB2, PPARA, DCBLD2, CCSER2, MRPL40, TZMP1, RWDD1, NUP210, SLAMF6, UQCC3, VPS13D, CNOT4, SUMO2, NOTCH3, RGS5, UBE3C, KIF26A, SASH3, MYLIP, MIEF1, ZNF280C, NLRC3, EPB41L4A, ARHGEF6, ICAM3, RPL31, NCOR2, RPS21, HIVEP3, SLC47A1, WAS, PTPN6, UPRT, RB1, TMEM258, PER2, MXD4, NME1, APRT, RPL37, ADA2, SNRNP35, LGALS9, TP53INP1, ADAMDEC1, AP1B1, ATP5MF, ITPR1, NRROS, CCT3, KCND3, SVIL, GPAM, ARHGAP35, LPXN, SLC4A2, POU2F1, UQCRB, TMEM160, TMEM97, HECA, LRP1, MAN2A2, KIAA1671, ZNF41, RAI1, OST4, POLDIP2, ARID5A, WDR7, BCKDHA, LTA, UPP1, FMNL1, EXTL2, RDH10, SELENOW, KLHL24, SLC25A16, COX6C, ATP5IF1, FGR, TIGD5, RPS20, SYNJ1, PTPRC, MAP3K1, MYL6, TRAPPC6B, TLR1, FDX2, NDUFA11, PRR5L, SREBF1, GAB3, SDK1, AREG, NCKAP1L, BICRAL, DOCK2, KMT2C, TENM4, LGALS1, PRKCB, SIPA1L3, MCF2L, GCSAM, BIVM, HSP90B1, GRHL2, NUP205, SZT2, DNAJC25, TRIR, KLHDC10, CYP4X1, NOP58, RPL14, FOXO4, SUCNR1, CD247, RFFL, ZNF425, EP300, DYNC2I1, NKAIN2, ITK, PPP1R9B, RPS9, CD3E, S100A13, PLXNC1, WDR41, GSTO1, RARS1, LDAH, HMCN1, EMSY, ROMO1, CEP350, SNN, PAXIP1, ZMAT2, RPS10, PPP2R3A, CYB5R3, ERGIC2, PDE3B, S100A10, RBM33, CALM3, WASF2, PTP4A1, TCF20, CCNC, ZBTB4, TMEM140, RPL27, ANP32A, RPS12, VPS33B, SELPLG, CBX7, MED12, COX16, RPS26, RPL9, H2AJ, PLCB2, NEURL1B, CELSR3, SS18L2, FUCA1, CEP57L1, CD4, PDK2, PSMA2, NAP1L5, PKD1, RPL8, HNRNPC, UBN2, MMRN2, TMEM256, ATE1, RPS13, KIAA1217, NEDD8, MRPL20, TASL, TOMM7, CYTIP, IGSF3, DPCD, ROBO1, RPL5, FKBP5, RBIS, PITPNM3, PLXDC2, ARHGAP45, RASSF2, DRAP1, ERAL1, KNSTRN, OSBPL11, NCEH1, DST, REPIN1, NINJ1, PA2G4, ILDR1, RUNX3, MRPL41, ARHGEF3, PLEK, ITGB5, HACD1, CELF2, RUBCNL, UBA52, SMIM14, CASP2, C4orf33, PTRH2, TBC1D25, CORO1A, RFX1, APOBR, TSKU, ITGB2, NOP10, SSB, NAA38, SMG6, FOXP3, AGK, LAMA3, USP9X, WDTC1, ACO2, UTP3, PIK3CB, BTC, MSL2, TBC1D5, CX3CL1, POLR2L, RASGRP3, FBXO22, PIKFYVE, SELP, PRDM15, PDIA3, FITM2, MRPL14, HVCN1, MBNL3, MKRN1, DEPDC5, PIK3C2B, SLIRP, GPSM3, RNF8, MANF, GEMIN7, OMD, LNPEP, GBF1, SMARCA2, HEG1, TLR5, ZNF366, SUSD3, DDX6, ATP5MJ, XRN1, HSD17B1, DENND11, COMMD6, PTPRN2, DOCK10, PTPN22, SYK, FAM53B, AIMP1, RCSD1, AKT2, SAP30L, HNRNPA2B1, TTPAL, NDUFC1, RASSF5, WIPF1, IL10RA, CD84, RPL38, EXOSC2, TLR2, RPS17, NDUFAF2, SIX5, ABCB1, P2RY10, UQCC2, MORF4L1, RPL27A, SAMD12, KHDC1, RPS24, COX7C, CEP68, RPL21, RPL32, FGFBP1, RPL36A, IRF5, RP2, TNFAIP2, MERTK, USP14, RPL37A, SURF2, CYB561A3, EPN2, ANAPC11, PPIA, MTMR1, UBE2H, SLC1A4, PDCD5, CSF2RB, SMARCC2, EXOSC9, S100A2, DLG5, MEOX2, UTRN, MRPL23, SFT2D2, TIGIT, AK4, TMSB10, TP73, HDAC4, EVI2B, KCNA3, BTK, RASSF10, ZDHHC18, SAR1A, IFI27L2, CCR4, ADCY9, CLTB, KMT2A, CD5, GOLGB1, PAICS, PRAG1, ARHGAP26, SNX14, PFDN6, JAK3, KAT6A, CASTOR2, ZZEF1, GTF2H5, CCDC88C, ATP8A1, STX11, RPSA, FOXRED2, MED14, FGFR2, BCAP29, MYDGF, SNX6, ATG12, FOXP4, SNRPF, CD1C, RPL11, UBE2J1, SEL1L3, NCK1, ZDBF2, SNRPG, SH3RF2, AKNA, COL27A1, MKLN1, SREBF2, CYREN, STING1, LCK, KITLG, PIK3CG, HOOK3, SPOCK2, LDLRAD4, POLH, ESYT2, CUTA, P2RY8, UQCRQ, FLYWCH1, STAG1, PLD1, LIMK1, MRPS15, SMAP1, APBB1IP, GTF2I, EXPH5, CALR, SNX29, IL16, KDM2B, CTSW, TRAPPC2L, CTDSP2, BLOC1S1, TOR1A, SEC61B, NUBPL, EEIG2, IDE, PWP1, IRF4, PUSL1, AAK1, TAF11, SH2D3C, FAT4, GRAMD4, MT1X, PFDN4, SMIM26, PSMG3, TMPRSS11B, APBB2, COPRS, ABITRAM, ATP5MK, RPS27L, COXFA4, RAB30, COMMD10, STRAP, H6PD, ARID1B, ARHGEF28, IRF2BPL, PRKAR2B, FOXN3, PTPN7, KLHL6, VMP1, ZFAND1, BLTP3A, RPL36, KMT2E, TAB1, NCOA2, C21orf91, ARHGAP30, RNASE7, TLR6, TRAPPC2B, CCDC124, ARK2C, NHSL3, RPS7, SIT1, ARSD, UBD, CD28, ATP5PF, UQCC5, PPP1R16B, ZNF862, MORF4L2, TMEM141, ZNF213, SLC6A6, MRPL33, DOK3, CDC34, CUL1, COX7A2, TESPA1, NAP1L1, UNC50, VRK2, IKZF1, HERC1, PINX1, RNF150, FGD3, ARHGEF12, AP4B1, ZBTB18, ZNF746, RNF19B, TRIP4, HERC4, PLEKHJ1, RPL13, DIAPH2, SF3B5, RPL34, ANK3, ZMIZ2, CUL9, FRMD4A, PRDX6, MED13L, CENPX, STX8, STAT3, ERMP1, PTPRB, FXN, TIRAP, HNRNPH3, MAPKAPK2, LMBR1, SKA2, STK17B, DNMBP, ARHGAP40, TMA16, AP2S1, EEF2K, LAMTOR5, ZFAND2B, ZNF317, CYSLTR2, USF3, RNF181, CENPT, ITGAL, TEF, MESD, NPM3, PPFIBP2, TESK2, PHTF2, ATP5F1E, RNPEPL1, UBASH3A, EEF1B2, RAPGEF5, LRRC42, BRK1, GPN3, RASGEF1B, CD3G, KRT23, LAMTOR4, SPSB1, CIAO2B, CABIN1, DOCK8, ZUP1, VAMP8, DENND4C, TMEM150C, COMMD1, PRR12, C11orf98, L3MBTL2, PDPK1, NR1H2, CCR7, UCHL3, TNFRSF9, CD37, SUN2, NAT10, IL2RB, RPL39, COA8, CARM1, ATP6V0D2, PLEKHG1, TRIP10, ZNF282, PET100, NCOA1, AQP1, ABCA2, TOMM34, EIF3J, TCF4, GCNT2, TNXB, GPRIN3, PRELP, FERMT3, PAPSS2, SBF1, RPS6KA5
Column: 12865_2024_667_MOESM11_ESM.xlsx-Sheet1-Table_S8_843_DEGs_with_significant_prognostic_value

Genes (8): SLC20A1, WDR41, PRDX6, RDH10, CELSR3, VPS33B, STING1, NAV1
Column: 12865_2024_667_MOESM11_ESM.xlsx-Sheet2-CYREN

Genes (9): STING1, SLC20A1, CYREN, VPS33B, WDR41, RDH10, CELSR3, NAV1, PRDX6
Column: 12865_2024_667_MOESM12_ESM.xlsx-Sheet1-Table_S9_The_coefficients_of_genes_in_the_Writer-Score_scoring_system

Paper: PMC11558979
